Paper: PMC6421653
Gene lists read by software from the paper's tables and supplementary files (Rummagene). Names were converted to human gene symbols, whatever the organism studied; row order is not kept.

Column: 12967_2019_Article_1815.nxml--Primer
Caption: the Netherlands in accordance with the manufacturer’s protocol. The following solutions were added to **1**  Primer oligonucleotide sequences (forward and reverse) used in RT-qPCRA. InflammationCCL2VCAMB. FibrosisCOL1A1C. LymphangiogenesisVEGFCPDPND. Proteoglycan relatedVCANNDST1HS6ST1HSPECHYSY1HAS1HAS2HAS3USTCHST11E. Housekeepingβ-Actin
Genes (12): NDST1 HAS2 COL1A1 HS6ST1 HAS3 VEGFC PDPN CCL2 HAS1 CHST11 UST VCAN
